Paper: PMC13638659
Gene lists read by software from the paper's tables and supplementary files (Rummagene). Names were converted to human gene symbols, whatever the organism studied; row order is not kept.

Column: Datasheet1.csv--shared_genes
Genes (1729): GPX3, MZF1, NNT, IL23R, PTPN6, GPR35, TIMP3, KL, CCDC86, COG8, CFL2, ACP1, NEB, ACTC1, GTPBP3, PIGR, APP, ENTPD1, PRKDC, ENHO, FOXO3, IDH1, NRIP1, CCN2, CSF3, FANCA, ACTA2, MAPK7, IFNG, LIG3, APRT, SREBF1, NSFL1C, THADA, ARHGAP1, XBP1, TPI1, RPLP0, ITGB4, PSMD9, MYC, BMP4, MACF1, FABP12, RIPK1, LMNB2, WAS, BAG3, SOX6, MARK2, SLC19A2, ATF4, ATP2A3, UBR5, SFRP1, COL2A1, EEF2, MTAP, ALG1, ERBIN, TRIM28, SCRN1, TLR2, ST13, MYO18A, ETS1, BCL2L1, GPER1, PRKCI, ABCG2, PRMT1, MYL9, NOTCH1, POMC, CAT, SMAD4, CD63, KAT2B, NRBF2, CCNT1, CREB1, CTH, MMP28, NELFCD, STAT5B, DSC2, CXCL9, FOXA2, CTSH, PEX14, PPP1CB, IGF1, LAMP2, NFAT5, HNRNPDL, AZU1, TNFSF13, CAPZB, BSG, TRPM7, PDK4, TAGLN, HNRNPK, PRKD1, BTK, PLA2G6, WWP2, PRODH, TPM1, MAPT, CALB2, TFEB, SPI1, SDHB, MERTK, CERS2, CCAR2, IGF2, GNAI1, JMJD1C, ATP5F1B, CRYAB, CREBBP, PTTG1, COQ5, YWHAE, EIF2AK3, APOA1, FTH1, ACO2, SUGCT, PDE3A, ATP12A, BCL2, PPP1R10, PGK1, HNRNPH2, REN, UCP2, NKX2-5, MLF1, LPAR2, KCNJ5, SFRP4, STAT6, MLH1, PHKA2, AFF4, TM6SF2, EIF2AK2, MUC1, ACADVL, CD1C, MKI67, RPL11, IL33, CPT1A, TBX3, P4HB, VASP, TUFM, AXL, MYL6, DRD2, SLC2A4, ISLR, STIM1, LTBP4, HP, RPS28, VPS13A, MAT2A, IL15, GPC1, CASP3, TRNT1, CCN3, TGFB2, CXCR4, PDPK1, LGALS3BP, PPARD, MSTN, B4GALT1, DUSP5, XIAP, FOXP3, CBX5, NEDD4L, NOX4, CHCHD10, SCARB1, FANCI, SMC3, FOS, GNAQ, ABCB6, IRF1, CTSK, TRIM37, AHR, CRAT, ERCC1, ARF1, HDAC6, YWHAG, ABHD11, RYR1, TOP1, CXCL13, RPS3, NME2, SLC25A20, SMAD7, SLC16A4, PROK2, IFIH1, DUSP19, MT-ATP8, CDKN1A, PIK3CG, ACE, CYP11A1, ESRRG, ABHD5, PMM2, TSC2, DLK1, CCND2, KLF4, RAB7A, SLC2A3, CFLAR, FRG1, F2RL1, PAX7, U2AF1, MYH7, TRPA1, HLF, SERPINE1, ERG, LDLR, NOD1, SLC7A8, PDHB, KRT7, PRKAR1A, HMGCR, ABCF2, ITGAM, SH2B1, NDUFS2, ORMDL3, YTHDF3, CNBP, MT-ND2, REG3A, BAZ1B, IL1B, ESR2, TLR9, CTNNA1, RHOA, ELOC, KNG1, TPM2, TUBB3, CPT2, PLK4, FCGR2A, SETX, MRPS22, TWNK, CD70, MAPK10, F5, COL6A2, IL4, SMAD9, CPOX, TRIM32, NDUFS8, IL17F, PYY, BBOX1, HSPA5, LRRK2, RPL3, ABCC9, PEX11B, ARRB2, BMP6, LRP6, BDNF, KIF1B, HIPK2, HSD11B1, ITPR2, FGF9, CDKN2A, BCS1L, BMPR2, SNCA, NR1H4, LGALS1, EGF, FBXO32, CTSL, USF2, TAT, LTF, IL1A, FLNA, CALCA, ELK1, GPT, MAD2L1, DDR2, LEMD3, MCM6, PLOD2, APOB, IL6ST, HIF1A, TNFRSF1A, HSPB6, HDAC3, PTN, LPAR1, PKM, HSPD1, UBA1, IL11, PSMA7, CLEC7A, COMT, CD69, HNF4A, EGLN1, RPS29, NGF, CBL, FANCD2, TFF1, MAPK1, NSF, BGLAP, MAPK9, GLA, TERF2IP, EIF4EBP1, ANGPTL4, WRN, KLF15, AP3D1, IGFBP7, HSPA1A, KLF1, EP300, KIF20A, RASSF1, NFKBIA, SLC17A1, ATP6V1A, CAVIN1, MLXIPL, ERBB2, TNNI3, RAPGEF3, PRKCB, PKP1, EEF2K, IGF2R, TNFSF10, TRIM23, ENO1, PLEC, FCGR3A, TGFBR2, PRKCZ, FH, ADCY8, POMK, NRG1, DDAH1, LTA, RIPK3, PIK3CA, LAMB1, SAMHD1, LYZ, DLD, ADM, CLDN1, STK3, CCL2, SRPRA, KPNB1, FKBP1A, NOS3, TGM2, SLC16A1, FLT3, SERPINA1, FYN, TPSAB1, PON2, NR1I2, KIT, TIGAR, CYP27A1, MDH2, BNIP3, TGFA, SEC24D, SRSF2, DIABLO, COL1A1, EIF2AK4, ALOX12, PRKAA1, SPG7, FTO, FXN, ATP5F1E, PCBP2, GFPT1, HLA-C, UCHL1, SDHC, ERBB4, TNNT2, ESRRA, NF1, OXA1L, MCAM, CHAT, IGF1R, NFKB1, TYMP, ICOSLG, LTA4H, NR1H2, VDAC1, NDUFA1, HNRNPM, EMG1, HSP90AB1, TREH, MT-ATP6, FGF21, DGUOK, NAMPT, CD28, CCN1, FGFR2, PGR, TNFAIP3, TSPYL2, CASP8, DKK3, IL22, STING1, FLT1, TMSB4X, IL13, NDUFA13, CD44, NDUFS1, RPS6KA3, RPS16, WT1, KCND2, VHL, GDF11, TRIM21, PSMA6, TCF4, CKM, UBE3A, OXTR, AGTR1, TOR1A, AGER, ANK1, PFKFB3, PLCG1, HAMP, EPCAM, AKT2, ERN1, RACK1, ITM2C, ASCL1, VEGFA, REST, COQ8B, LPA, CDH2, TRAP1, IPO9, PDCD1, ESR1, BAD, IRF9, ACE2, CHUK, SLC8A1, TGFBI, POLG2, BIRC2, CYCS, GOT1, PPP1R3A, PTGS2, LMNA, SPHK1, ADH1B, PYGB, HSPA1B, LCN2, P2RX4, TG, PDX1, FOXP2, SH3PXD2A, KLK2, ERBB3, RALBP1, ALDH2, VTN, KDM4C, ABCC8, EGLN3, MYH6, CGAS, HTATIP2, SLC2A1, GPX1, CCL13, ABCA1, PYGM, KLRK1, SMC1A, PTGER2, IDH3A, SKI, BAK1, EIF5A2, HNRNPA1, RPS19, TIA1, MB, CCND1, FGFR1, ALG3, GLB1, ACADM, ATP2A2, CRLS1, S100A11, NOTCH3, SMAD2, ATG7, CD59, ADAM9, INF2, ABCB5, PTK2, CYB5R3, PIEZO1, CEBPB, ENO2, RPS6KB1, SLC2A6, CASP7, NPEPPS, TJP1, KLKB1, MAOB, XRCC5, SPRY1, TNFRSF10B, PSMA3, STAT2, TAB1, LAMB3, EEF1A1, FSTL3, CTNNB1, P4HA1, ACTB, LONP1, GLO1, GSDMA, BBC3, FGF23, CTSZ, PLA2G2A, FASN, FZD4, MMP3, PRG2, TNC, FOXC1, CAPZA2, KBTBD13, AGRN, SESN2, SNRPA, MTHFD1, MYH10, SF3B1, SDHD, MET, PLA2G7, EGR1, GATA6, GADD45A, H2AX, INS, PRDM16, CCT2, KANK1, ITGB2, EPB42, CPVL, ST3GAL4, CCL26, ROS1, EPHB2, ANK2, PNPLA3, LRPPRC, KIF3A, HSPB7, NEK9, NAT10, RPL27A, GZMB, TNFSF13B, TIMP1, ELAVL1, IKBKG, EIF4E, HELLS, KRT19, C5AR1, TERT, GBF1, ANXA2, ADRA1A, RETN, GAB1, UGCG, BTRC, DLST, NDUFS4, SPTBN1, ABL1, WNT5A, SUN2, MAX, ACADL, BAIAP2L1, CD163, CLN3, KRT8, FOXM1, MT-ND1, IL37, PDLIM1, TNFSF11, RHOD, HSPB1, C1QBP, BPI, FABP4, INHBA, NDUFA10, FHL1, HBEGF, VCAM1, MFN2, BRAF, SOCS1, ACKR3, NT5E, ADRB2, KRT18, PTCH1, TXNDC5, NPY, TOMM40, CBS, ADCY1, CAP1, MNX1, TRPC6, RPS17, SERPINB2, CD274, TP53, FKBP4, ACAN, EHHADH, SPP1, SETD2, MT-ND4, SCD, CKAP4, GAA, SVIL, PTGES, PSMC3, UCN, ATG5, SLC1A5, TXNRD2, MTOR, ADIPOR1, AGPAT2, KAT6B, MAP4, TGFBR1, CARD9, RUNX1, UBAC2, FAS, SGPP1, DSC1, RAF1, RAC1, FHL2, AIMP1, PPIA, FAP, CS, FCAR, MAP2K6, MRTFA, ACTN1, TRIB2, SLC25A3, SERPINA12, RBM28, G6PD, BECN1, RBP3, STK11, HSPB2, C3, ANG, IL3, MYH2, SUMO1, IL2RA, SLIT2, ACTG1, TMED2, TNKS2, ADAM10, GLCE, SCN1A, BACH1, TSPO, DYSF, PRKAB1, HMGA2, SLC9A1, GPC3, APEX1, EIF2S1, IRAK4, IL2, AIFM1, PAPPA, PRKCG, PARP1, HDGF, B2M, DNM1L, KLF5, STC1, PEX10, PTX3, CDK1, MAVS, SEMA7A, PPARGC1A, RBPJ, IDH2, PF4, SOAT1, SLCO1B1, ITGB1, TMEM165, SLC25A11, TPM3, FABP3, IL9, ULK1, FMR1, PIK3R1, ALDOA, COL4A5, TNKS, TLR7, PRL, DYRK1A, SQOR, OSBPL3, TRIB3, PKN1, HDAC9, AR, NDUFA9, SIRT6, S1PR2, PSMD5, MAP3K7, MITF, APOH, HPRT1, TF, HK2, THBD, CLOCK, USP8, EPHA3, PEX6, SREBF2, TGFB1, XDH, RPL7A, IL10, WWTR1, SKA2, DNMT3A, DSP, CD80, IRS2, SPTB, NEFH, FOXO1, PON1, MYBPC3, GHRL, DIAPH1, DSG1, TAGLN2, PLG, CHD4, REEP5, MAD2L2, H6PD, ZMPSTE24, S100A8, SATB1, ANXA1, GCKR, VIP, NPPA, FASLG, RUVBL2, PPARG, YTHDC2, PRKACA, FNDC5, MTERF1, VLDLR, UBB, TRAF6, BBS10, NDUFS7, RPS27A, CPT1B, RBP1, OGA, PKHD1, ADCY6, MCL1, NR1H3, JUP, TINF2, MCU, SLC17A5, CD36, MMP7, PNPLA8, ATG12, HBA1, SERPINH1, VCAN, TARS1, ITCH, BAG6, SDC1, COL6A3, SOD2, CFL1, AGFG1, MMP13, HYOU1, RAB5A, RRM2B, OGN, ADSL, ANO5, MDM2, SIL1, SNRNP70, MMP9, FST, NRP1, NCAM1, ATM, BCAR1, LIF, NUP93, MYD88, KRIT1, CYP3A4, APOA5, PCBP1, FCN1, CXCL12, EPRS1, CYLD, FLNC, CKMT2, PLIN2, RPL26, XRCC1, HSD11B2, HAX1, FKBP10, PAK1, YWHAZ, ACAD9, SPTA1, ADORA1, OGDH, ANGPT2, RFC2, STRN, NUP107, UTRN, RPL36A-HNRNPH2, USP7, NNMT, TYK2, AKAP12, LOX, HADHB, BMP15, TPH1, MMUT, HRAS, HLA-A, CSF3R, CSK, MAPK14, CUL1, GATM, DCN, ARRB1, CCL18, CSF1, JUN, CFH, PCMT1, HIF1AN, NUP210, LIFR, MAP2K2, KCNN4, ENO3, KLF2, SDHAF2, ADAM17, TK2, SLC2A9, LAP3, COG2, NEK3, MT-CO3, KLK1, EIF6, USP9X, NFATC1, C5orf15, GNAI2, YBX1, P2RY2, EMD, GNPTAB, COASY, CTPS1, CA9, IL27, HDAC4, YARS2, TUBB, EPAS1, TAFAZZIN, ADSS1, ROCK2, SLC25A4, TNFRSF1B, MAPK8, ADK, NTRK1, ILF3, YWHAB, P2RY12, BCR, SELENON, SOX4, TMEM207, COX4I1, CD46, MDC1, ACVR1, HSPA1L, HSPE1, BCL2L11, ASPN, DNMT1, CDC25C, PRKCE, RORA, MAP1B, CYBA, PPARA, ID2, FABP1, PKD2, POU5F1, GABRA1, TFRC, VPS33A, MYOT, AGK, ATF3, PDIA3, ATP5F1A, KITLG, SLPI, ANXA5, ATF1, RUNX2, SMURF2, ELANE, COL3A1, GBE1, HBG2, ITGA3, HSPA14, KRT5, RXRA, VWF, PTK2B, FGF2, FN1, GATA2, PIK3CB, ALB, SQSTM1, USF1, CDK9, ACACA, CCT7, CTLA4, FSTL1, SOD1, GJA1, LRP1, IRS1, DNAH8, NCAPG, PXDN, CDKN3, SCN5A, YWHAQ, FEN1, ABCF1, MYDGF, GLS, MIF, GCG, SMPD1, TRPC5, CUL4B, IL6, POLG, TNFAIP6, ASIC3, LIPA, PGRMC1, CACNA1H, MYBL2, GSTM3, GSN, PRKG1, TEK, SP3, IL17A, MMP12, RET, OGG1, PML, CDC42, DBNL, NSUN2, POSTN, SOCS2, MAS1, SDHA, ANPEP, CCT8, CASP1, FPR2, BCAT1, EFNB2, AHCY, MLYCD, LIMK1, SIRT3, SMARCD3, HSPA8, DKK2, MICA, GREM1, RAN, RPS15, DYNLT1, MECP2, AHSG, NTS, CAV1, GPD1, KCNJ11, FBN1, MATR3, RBX1, ROCK1, VOPP1, GCN1, HUWE1, MAPK3, GDF15, TALDO1, PEX2, TRIM33, L1CAM, KLHL41, SPNS2, KCNAB2, TRMU, ATG14, PSMB4, SHH, LDB3, KLRC2, AOC3, AGL, GAD1, PYGL, SCO2, POMGNT2, PARK7, SBDS, TRPV4, PRNP, PI3, TNPO1, CA2, BRCA2, MLKL, GYS1, HMGA1, ALDH9A1, JAK2, DSC3, DPM1, RAD51, AZIN1, PSMC5, TUG1, TNFSF4, HNRNPA2B1, EIF2B5, MAP2K7, FGF7, AGO2, RPS26, G6PC3, S100A4, TNFRSF10A, MTHFD1L, DLC1, MT-ND6, EGLN2, TRPS1, THBS1, PRDX2, RBP4, TWIST1, SLC2A2, TMEM43, LPAR3, MUC16, NOS2, SRC, TOMM7, MEF2A, MYH11, IGFBP1, JUND, EGFR, PIK3C3, HGF, SMO, CKB, ATF6, MTO1, TRPV1, IDUA, IFI27, LIMA1, IRAK1, SMAD3, ACO1, GAMT, IGFBP3, FDFT1, CCT4, RNF213, LIPC, HTT, RELB, GSK3B, IL7, NQO1, NRF1, HMGB1, CDKN1B, ANGPTL2, LPL, GLUL, GSR, CAV3, CAPN3, MAP2K1, C4BPA, ERCC6, MDH1, DNM2, SEPTIN2, AKT1, MT-ND5, MRTFB, CHKB, IDO1, LIN28A, AGPAT1, CUL3, VDAC2, ADCY10, NF2, HNRNPAB, CEBPA, IL18, CALR, TXN, PHB1, NPC1, E2F1, TYR, VMA21, FGFR4, NOL3, TTN, PSAP, G6PC1, LGALS9, LMOD3, TNFRSF9, RO60, IL32, IKBKB, HSP90B1, PIK3R4, SIRT2, LEP, LMNB1, GNAS, MYH14, TSLP, ATR, MAP2K5, STK4, ADCY9, ADORA2B, APOE, TCOF1, CD226, ASPH, IL13RA1, TP73, CLDN3, PPP2CA, CCL5, CDKN2B, RPS4X, TNFSF9, VEGFC, PPP1R12A, TLR3, DNPH1, VDR, GARS1, SMARCAD1, IMMT, ORAI1, SPTAN1, RAPGEF2, TFAM, SOD3, RPL15, CCL20, CHKA, SMARCAL1, BAX, HMCN1, ENG, CDKN1C, FAH, ADA, RPS25, ANGEL1, VCP, NSD1, CALCR, SLC5A6, SPARC, TFAP2A, PRKCD, CAMK2D, CCR7, GPNMB, TRPV2, IL1RN, AK1, RB1, BRCA1, P4HTM, RBCK1, PNPLA2, PFN1, PTPA, NDRG1, PLD1, CREM, PGAM2, RMND1, SLC5A2, PECAM1, TTF2, XYLT2, LBR, GATA1, ACD, MPV17, TLR8, ADORA2A, CTSD, STAT3, SOX9, PRKCA, MAD1L1, MICOS13, GLRX, CCNB1, GYG1, PTPN11, ADRB3, HIF3A, PLCE1, MEN1, USP18, HADHA, CSF2, LGALS3, INTS8, NANOG, CD4, AKR1A1, LUM, COX5A, ADAR, IL7R, WNT1, SELP, HDAC5, DES, RPL5, PRKAG1, PSMD4, DUSP6, GPX4, PPBP, MPO, ETFDH, GIGYF2, VIM, FOXA1, GFAP, HNRNPD, APC, HNF1A, LUC7L2, PINK1, PGM1, RDX, HSPA9, PSMC4, TSC1, S100A9, DDIT3, ABCD1, GUSB, CXCR3, ZFYVE9, NR4A1, CXCL1, STAC3, UBC, PDE4D, PLAUR, RPL6, AK3, SLC16A2, PPP1R13L, SIRPA, ATP2A1, CHI3L1, KAT5, PTGES3, GPC4, CYGB, IRF5, GTF2I, DNAJA3, JMJD6, NLRP6, CANT1, SEPTIN9, MS4A1, AHNAK, TLR4, SLC5A1, COQ4, MTDH, CAPZA1, SELENBP1, HSPA4, SP1, USO1, NUDT1, MXRA7, EPO, ARNT, ZEB2, HMOX2, SVIP, MT2A, STAT1, SYNPO, TEAD1, HSPG2, TMX1, MYCN, MAP3K1, MYH9, NRAS, NLRP3, DNMT3B, CXCL10, PRKAR2A, PEX19, SUCLA2, PAK2, MAP1LC3B, KEAP1, TRIM63, MBNL1, IL1R1, MVK, NR1D1, STAT5A, IL23A, METTL3, GNB1, S1PR1, ACTA1, ZYX, PANX1, NR3C1, ATP6AP2, BID, FAM111B, CANX, CHD3, CD34, CCR5, TCN2, PKP2, DHCR24, ATP1A1, TUBA1B, E2F3, CXCL8, SMARCA4, MMP2, GAPDH, ADIPOR2, CKMT1B, ACLY, MT-ND3, GMPPB, ZFPM2, DIDO1, NOD2, PIM1, WNT2, ELOB, RPLP1, NEU1, TCF7L2, RPL4, ITGA4, ADIPOQ, GLUD1, MSLN, ADRA2A, AKR1B1, SLC4A1, COL12A1, E2F2, EDN1, PSMC6, CACNA1D, RNASE3, MT-CO1, SKP1, MYF6, CRP, RIPK2, TNF, KRAS, KDR, ATP5F1D, PTEN, PRKN, EDNRB, MOCS2, VCL, MMP1, TET2, LAMC1, PRKAG2, XPO5, TUBB4B, HDAC1, SLC25A13, NOS1, CFTR, HSP90AA1, GATA3, WWOX, HBA2, PDGFRB, SUCLG1, CYP7A1, MMP14, COL6A1, IKZF1, ADAMTS8, GSS, HMOX1, PRKAA2, HSF1, CETP, RPS6, GLP1R, NFE2L2, ZEB1, NR5A1, JUNB, ICAM1, PIK3C2A, DBN1, ATP5PF, KCNH2, CTHRC1, SPHK2, NLRX1, NFATC2, SMCHD1, RORC, ABCC1, P2RX7, ATP2B1, LIPE, PCNA, TKT, CTSB, IAPP, EHD1, PABPN1, MT-CO2, IRF3, STX1A, SLC9A3, USP4, MASP2, MAP3K5, CXCR2, PDP1, CP, ARAF, HADH, COQ2, INSR, ANXA6, CALM1, CASP9, HBB, SHMT2, ATAD3A, CIB1, RELA, S100B, GET3, GCLC, ECM1, MT-CYB, POM121C, CRABP2, PRDX5, RECQL4, KCNH1, SSB, GRK2, MAP3K14, FOSL1, BIRC5, GIPC1, NONO, AKR7A2, ARG1, PSMA4, CYBB, VAC14, QDPR, TYRO3, AQP1, UBIAD1, COL5A1, RPL38, FKBP5, PSMD13, MRE11, BOLA3, PROM1, USP24, CCR2, EZH2, IFIT2, PPP2CB, PEX3, KDM6A, STUB1, JAK1, CDK2, IFIT3, SHC1, SIRT1, SERPINA3, SLC4A4, GRP, SULT2B1, SIX1, PTMA, TXNIP, PKP3, YAP1, BLOC1S1, NDUFB11, FIP1L1, LPIN1, PVALB, SLC29A1, BNIP3L, HNRNPUL1, ABCB1, PDZK1, MYB, MGME1, TP53BP1, SURF1, AARS2, LDHA, SRP72, IL33R, IARS1, TNNT1, ATP1A2, GSTP1, LMAN1, DDX39B, SYK, CLU, KCNK1, PLOD1, SDC4
